Paper: PMC6868234
Source: Rummagene, which extracts columns of genes from supplementary tables. Genes are given as human symbols even where the study used another organism, and not in the table's order.

Column: 41598_2019_53610_MOESM2_ESM.xlsx-RNASeq_gene_lists-Supplementary
Caption: Supplementary tables 3,4,5
Genes (1356): DNASE1L1 KMT2B MORF4L2 LARP1 SNX20 ELF4 SAT1 MXD1 ADGRE5 ABCB10 CORO1A OSTF1 MDC1 RASA3 PGD DHRS7 CSF2RA TPM3 MYADML2 IL18RAP METTL1 ARPC2 ATP6AP2 CITED2 TIPE2 CNBD2 RENBP GPR171 EFHD2 CHST12 PHF10 ATP6V0C PA2G4 CEBPE ANAPC1 ZNRF1 CD84 TMEM119 S1PR2 GLIPR1 INPPL1 FEN1 NOLC1 NR1I4 GORASP1 ARPC1B LPAR2 GPX3 PML HSPA9 MAP3K1 ATP1A3 SMUG1 KIF21B PLAUR CSTB CEBPA DNAJC10 CDK5R1 ZNF106 TCP11L2 TXNL4B LMBR1L CMTM3 ADGRG1 TRAFD1 DTL ATAD3A P2RX1 DHX33 BAMBI LITAF ANKRD37 PTGR3 SLC35A5 B4GALT1 SOCS6 MAN2B1 HPSE PGRMC1 FCGRT STAT5A STING1 FOSL2 RILPL2 ALDOA HELZ2 SIKE1 ETNK1 GLRX5 OGDH ABCD1 ZBTB7B FTSJ3 CD7 DEF6 DGAT1 NOMO1 RAB4B LRCH4 WDR6 NOC4L TMEM14C LY9 STK25 NPC2 SPNS1 TIMELESS ID1 CALHM2 ADD3 ELANE H3C8 KLF2 IFRD2 RBM15B AGER PLEKHM1 CXCR4 NATD1 CCNG2 STK17B RANGAP1 CYTIP SLC40A1 ARL4C PTCD3 GART ESYT1 TGFBI WDR55 DGKA PGK1 MPEG1 NUDT5 ADAM8 DTX3 PTPRC SETD1A HSPD1 MICAL1 SPI1 POLE3 NFKBIA CTSG PIK3IP1 PADI2 WIPF1 LAS1L PKP3 SLC36A1 TSPAN14 MYBL2 JUN HECTD1 NCF2 KCNK6 MEFV PNKP PTAFR H2AJ DDX51 TSC22D3 NEMP1 CD300LF CAMK1 CPNE3 JOSD1 ICOSLG H2BC11 ATP13A3 NDUFAF1 HTRA2 WAS STIP1 ATP2A3 PIP4P1 WDR18 FAAP100 SLC35C1 EPRS1 USF1 SKIC8 MVD AGO1 CLTA CLN3 HIGD2A PITRM1 NOL6 BTLA PSIP1 GPX1 TOR3A PIMREG ANXA1 ARL8A DOK3 ESPL1 PPP1R15A PKN3 CHTF18 ANXA3 KLF16 B3GNT8 LARS2 CLEC4D PSMF1 GUSB NR4A1 CTSB ADGRG3 SH2D3C ARHGAP27 RASGRP4 IPO5 ERO1A SOWAHC IL6ST IL2RG PRPF8 NCF4 UGCG PRDX3 SLC16A3 PTPN6 ORMDL3 CD93 CNPY3 GUK1 SVIP COTL1 SAMD1 H4C4 GPR84 BRK1 ALDH3B1 PRSS57 HYPK CCR1 NEURL3 UBQLN4 ASAH1 TYROBP SPTBN1 LPAR6 TMEM176B RABGGTB ALOX5AP GYG1 PLSCR3 PIGA DNLZ P4HB EMP3 CTSA HJURP BCKDHA PLIN2 EIF2B1 DHRS11 COA4 ATP2B4 SAV1 FUT4 NFKBID IDH3A GNAI2 HVCN1 HSD17B11 HMGN5 PDLIM2 RIN3 DDX27 TRAP1 FECH TMEM177 ATL3 METAP2 TARS2 SRPK1 BIN2 LGALS9 SDF2L1 ATP6V1E1 SDAD1 TNFAIP2 MRPL38 CDK4 ACY1 IFNAR2 IL6R KCTD11 SLC12A9 CD244 ATRAID PADI4 DDX1 WDR36 GYS1 ROGDI SPRTN PIEZO1 TOMM40 IARS2 ZDHHC12 GSN THEM6 PLEC HSPA1B CIPC IL4R MCM2 SH3BP1 ARHGAP4 MRPS5 TMEM154 ODC1 GABARAPL1 CD180 MAPKAPK2 CORO7 CTSL TMEM63A TNFSF14 ENDOD1 GLUD1 DAXX POLD1 THAP3 F7 USP39 ACOX3 KPNB1 SAMSN1 HOXA7 RELT COMT IRF2BP2 SMPD2 SLC16A1 CPOX CTSS RAP2A CSF1R TSEN34 KLHL6 LIG1 SCRN2 RIPOR1 PTGIR YPEL3 ARHGDIB ALDH1B1 PLIN3 P2RY1 ARHGEF18 DEF8 SMARCA4 ADSL WDR4 LAP3 SPTAN1 TNFSF9 DNAJA3 PNPO H2BC9 AP1S2 POLR3H ANXA6 TCN2 HMGN2 GNG5 ZNF496 IPO9 PRSS16 RAMP1 TXNL1 HK3 PIK3CD PF4 ARHGAP33 GSR TNFRSF1A UHRF1 CCDC28B G0S2 CSF3R SLC7A5 IKBKE TSN ID2 PRKCD PSRC1 VIM CCR2 NOTCH1 H6PD COLGALT1 XRCC6 ANXA2 TREM2 WDR43 DCXR NOP58 THG1L TRIM14 PI16 LAMP1 CXCL12 ACP1 SF3B3 BCS1L LCP1 TUBGCP6 FCGR2B GNL3 CD44 ERLIN1 ZFP36L1 CAPZA2 RNF149 SETDB1 CD300LB PLP2 HCLS1 BACE1 SPSB2 HEXB EMB HDGF LRG1 ARL11 VEGFB HMBS C3 AP3S1 CD37 NUDT14 TLR6 ANKRD52 SETD6 UBE2L6 CCT6A TRAF3IP3 MAPK3 PPP1R3E CSHL1 PPM1G TREX1 FAM43A CCDC125 ITGB7 TSPAN17 TMEM86A WAPL NCKIPSD CNP PKD1 NCOA4 CD53 TIFA RPS6KA1 MYBBP1A RGS14 NUP85 ISG20 CBX4 DOT1L FGD2 H1-1 TNFRSF1B CDKN2D GBP7 TWNK TMEM165 RASSF5 SMIM14 ARRB2 CLUH RINL THEMIS2 IER2 NKG7 EIF4G1 HMGN1 MYADM CD52 SH2D5 WDR1 NUP155 MCRIP2 RASSF4 STX7 HOXA5 LAT2 SLC44A2 PTGR1 FTSJ1 SOX4 PPP1R18 TIGD2 DDX18 IFNAR1 MCM4 TSPO GSTP1 FXYD5 BCL2L13 RAB32 VARS1 ZFP36 LAMTOR4 ADD1 TOR4A RRM1 ACTR3 BMS1 ABCF1 MED7 MILR1 PSMB8 RNF145 NAGA MYO1G H1-0 FADS1 PYCARD SLC25A51 ABRACL DHRS1 ADIPOR1 POLRMT ITGAL SUOX ISCA1 F10 NAPSA FEM1B TMEM50B MAP3K6 STK10 ARPC5 NANP TONSL TSR2 CCDC137 EBI3 SLC19A1 METTL3 MYO1F MRPL33 ORAI1 HGSNAT TIRAP APRT EP400 TAGAP SLC20A1 PIP4K2C URB2 NABP1 ROM1 CCPG1 YPEL5 SAP25 GPSM3 TNFSF13 PDE1B LAPTM5 DDX21 CELF1 C1GALT1C1 MGAT2 PGLYRP1 RNH1 PILRA PNP GADD45B H2BC14 CASP3 LDB1 TFRC CBR1 MOGS PLOD1 KCNN4 IDH1 CPSF2 SLC66A3 ALAD DDIT4 GPC1 PTGS1 ACTR2 KLHL5 VKORC1L1 MGST1 HSPE1 TBKBP1 TLR9 CD177 UBTF KLF4 SPPL2B LGALS1 TMEM43 CKB LYAR ARHGAP30 HEXA RAB3D PLA2G15 KCTD12 NAGLU PAQR7 IFNGR1 IL10RB TNFSF12 USF3 ABHD4 CLEC5A DNASE2 NMRAL1 PAQR4 ELAC1 OTULINL NUPR1 MSH6 ARHGAP9 DSTN LTA4H DPEP2 KLF10 ISG20L2 LGALS3BP ASB1 HP ZDHHC6 PRKD3 RPP38 ATG101 IRAK4 HEATR1 HCST CTSH ZYX CYBA GGH ZBTB1 CRLF2 NOP56 PBXIP1 SFT2D2 SLC11A1 CD33 TST B3GALT4 TBL3 GSTM4 PCNA KTI12 HYAL2 PYGL LTF LRRC14 ALAS1 GPN3 ATP6V0B NOP14 FCER1G KHK NEURL4 POLR3D ADRB2 JCHAIN SSRP1 SCAMP2 UBAC1 CTBP1 ARID5A PXN IARS1 RHOB SH3BGRL3 SP100 TMSB10 MMP19 IQGAP1 CRACR2B EVI2B STARD5 APOC2 HPGD RNF123 AMIGO3 GATM TCIRG1 DLAT UNC119 LPCAT4 CEBPZ CBX8 GPATCH4 SPATA2L HOPX FPGS SGPL1 POLD2 SIK1 WDR12 FKBP4 SLPI PRAM1 FPR2 FES SMIM20 ATOSB JAK2 BCCIP RAB44 CEBPB PSMD1 ABCD2 CAP1 RANGRF SLC35H1 HCFC1 UBR7 CINP LIPE AP2A1 YARS1 ATP5IF1 MMP9 RFLNB RASGRP2 PLAC8 IPO7 PLOD3 ATP6V1A PRP4K NUCLEOLIN ADAM15 RIF1 CLIC1 FABP4 DUT BCL10 TWF2 CHDH GSTM1 HMGA1 LST1 UNC93B1 ARPC4 FAM107B B4GALNT1 MX1 NFATC3 H1-3 PIGQ TNFRSF14 LIG3 MRPL52 MCTS2 UBR4 PPOX H1-4 TMEM107 FDPS DDX24 ISOC1 TUFM LRP1 GBA1 NBEAL2 TNF MYL12B RWDD2A JOSD2 NACC1 MSRB1 SPG21 GLRX TICAM2 TBC1D10C H3C3 APOBR CEBPD CTSC CD48 HDAC5 GSTM5 ZMYND19 GPR183 ZBTB18 PRPF3 SUN2 RGS19 ATP8B4 ADAP1 TIFAB MCM10 CYRIB ALDH3A2 PGAM1 CD300LD VAV1 NAGK ASPNAT ITGB2 CSF2RB FYRD1 CLIC4 KLF11 CMTM7 MLKL NDUFS1 SELPLG GAPDH PWP2 RECQL4 RHOG MFSD1 C1QTNF12 MAFB CARD9 ARAP1 IBA57 HOXA9 NAAA TENT5A SELL RASA4 CSE1L SVBP TOP2B FHIP1B TMEM205 HUS1 GM2A HSP90AA1 PCK2 TOR1AIP1 NUP205 MRPL50 GPATCH3 SAMHD1 SUGP2 NINJ1 HMOX1 TELO2 ARHGAP45 CST3 NLRX1 EDEM1 HUWE1 GALNS FZD7 UGDH ABCA3 MED12 CKAP4 BAD SPRYD4 ERLN LPL JRKL TNFAIP1 CYB5R1 PGS1 GMIP S100A4 THY1 AIF1 ZC3H18 PRAF2 SERP1 VARS2 GAPT NOC2L RALB BYSL NFAM1 SLC43A2 GSDMD TMEM69 KDM5C LILRA6 CNN2 CCDC88B WDR46 TAF1C TNNI2 CHTF8 CDC6 DPP7 KLF6 FAHD1 GTF3C4 MAP4K2 ARID3A HARS1 ZGPAT BIRC3 RAB10 RAD23A PLPPR3 NECAP1 MAPKAPK3 CHD4 UAP1 SLC29A1 PUS1 THOP1 INTS7 NCKAP1L HAAO PPRC1 NEK2 PPID CERK SLC2A6 ACTL6A XDH ETFDH NFS1 SERTAD3 LYN RP2 GRK2 ATG9A BORCS6 XPC RNF166 ITPRIP SLA CTSZ ACSL5 TMEM176A MCEMP1 ARL4A ITGAM DENND1C CAMP BTG1 MALT1 CARHSP1 GMFG ELMO2 ANXA5 RFC4 ASPM FIS1 ALG10B RPIA INSL6 ADSS1 THRAP3 CDKN1A UROD PPP2R5B CLEC4E MZT1 EIF4ENIF1 PCYOX1 AP5B1 GXYLT1 TMEM141 PRDX2 SP140 LLGL1 ATP13A2 LBH EEF1G CRLF3 TCF3 FKBP1A CST7 LRRC25 RBM43 GSPT1 RNASE6 SELENBP1 F13A1 FLOT1 AHCTF1 OGFRL1 TMEM106A GPNMB YTHDF3 EEF1E1 ITM2B TUBB4B HPS3 PALM SCAND1 H4C2 ZNHIT1 SGSH ABHD5 NAGPA PRPS1 THBD TLR2 SH2B3 DIS3 PLXND1 LIMD2 TOR1A PFAS ANKRD16 YARS2 MYL6 SLC43A3 CAD GDA SMYD5 CHAF1B SLC25A45 CCNE1 WARS1 PLXNB2 RBM10 NME4 GABARAP CREB3 S100A11 POM121 IFNGR2 SLC25A44 ACO2 TRMT61A IRF8 IRF5 IFFO1 SFXN1 FAM78A PRRC2B S100A8 SMPDL3A RGL2 ANKLE1 IRGM EFTUD2 SORT1 ANXA11 RNF130 NR2F6 PLEKHO1 CAPN2 GPR137 SREBF1 PRDX6 SIRPA UBAP2L PRDX5 SLC25A1 GLA ALDOC MTA1 MPND AFG3L2 DDB1 HMMR PRKAA1 MMACHC ZDHHC20 NFIL3 GPR132 PSTPIP1 GCN1 CALHM6 RAB27A FAM110A E2F4 TP53 CD74 EVI2A APOBEC1 WSB1 TMEM185B FLOT2 PPFIA4 TMED3 TM6SF1 FOXRED2 MGP RASSF2 NPFF ABCB6 DDIT3 CISD3 VASP ENO1 PYHIN1 ZBTB42 FRAT2 INPP5K FLNA PSME3 RSRP1 CKAP2L CRIP1 SMPD4 ANKRD28 PARP1 TRAPPC2L POLD4 TLR1 NCF1 SNRNP200 S100A6 AHNAK YBX3 DUSP3 PSAP LY6G5B PPP2R5A IMPDH1 ABHD16A CD24 SELENOM PLAU CD300A KHSRP IFI30 S100A10 GNGT2 POLR1B MSN PITPNA NEU1 DBI RAB5B PIDD1 S100A9 DUSP7 FN1 OLFM1 RCSD1 SLC15A4 PSMD7 RAC2 DHRS4 IGSF6 HFE IL10RA DHX37 COX6B2 PPIF ABTB1 PITPNM1 MTMR4 WDR73 SMAP2 POMT1 GRWD1 ASL UBL3 VPS9D1 SLC8B1 SAMD10 IRF2BPL ECI2 ERF CAPG MCM7 S100A13 PDCD11 NOA1 NSUN2 NKIRAS2 MINPP1 CASP1 DKC1 GRN IL3RA CNOT6 UFSP1 MAP7D1 LY86 CEP19 BEX3 CDK2AP2 KARS1 RGS2 SRCAP TEP1 VPS26C CFP TUT7 PPP1R9B LASP1 FGR LAMP2 FAM234A FMNL1 LBP POLA2 CYTH4 NXT2 RANBP2 BNIP3 SLCO4A1 IPO4 LGALS3 DEGS1 CD69 JMJD4 CLSPN PKM PON2 AGPAT2 HCK RRAS CLDN15 CBX6 APLP2 ATP6V1B2 HSPH1 PPP2R1B SGMS2 GEMIN4 HDAC10 LTBR SNX18 ACTG1 CD14 TPM4 GFI1 PTPN18 NUAK2 CD68 THUMPD1 NHERF1 SH3BP2 PEBP1 PARP3 MAPK7 NUDT19 SOAT1 XBP1 LRATD2 RNF187 XPOT SCPEP1 RNPEP SYMPK REXO2 PABPC4 HES6 SLC35E2B MAPK9 AP5Z1 POLDIP2 MMP8 SLC27A4 HK2 TSLIG3A CYBB DAP3 CEACAM1 CEP55 PJA1 TMSB4X AKNA PSMD9 GBP3 FBXL5 ITM2C TRIM11 MIEF2 NEURL2 COA5 FBXO3 RAC1 CLEC12A PMAIP1 CLEC7A KDM7A SNAPC5 CCDC142 LCP2 RRP9 STX2 HLX EXOSC2 ST8SIA4 ACTB GPR65 ABCE1 OAT GADD45A PICALM IFITM1 BIN3 MAPK13 GLMP CTBS MIMS2 KLC4 SRD5A3 SEMA4A LY6S SLC31A2 CARD19 TTLL12 LYL1 APEH GLIPR2 TPD52 ETHE1 THUMPD3 ITPRID2 ATP6V0D1 BCLAF1 AGPS PLD4 SMDT1 CXCR2 CNOT1 LCN2 VSIR PTPRCAP H2BC3 IFI27 CCT3 GPRASP3 CLEC10A LTB4R GATA2 PRRC2A NIN NRROS H2BC12 CDAN1 BLVRB CUL4A HMGB3 RPAP1 CCL5 DDAH2 LSP1 KCTD20 ALG2 TMEM170B UAP1L1 ITPRIPL2 FRAT1 PRTN3 BMF ZNF296 KNOP1 PPM1M

Column: 41598_2019_53610_MOESM2_ESM.xlsx-RNASeq_gene_lists-Unnamed_4
Caption: Supplementary tables 3,4,5
Genes (177): H2BC12 APOC2 PRSS57 TIMM10 CPOX SLC43A2 TST PKD1 CKB DUSP2 S100A6 ARID3A PRAF2 IL6ST ERO1A FABP5 PHGDH TAP1 MARS2 EMILIN2 TGFBI C1QBP H2BC14 CERCAM CEBPE TMEM106A PNPO IFI27 CD7 MIF THY1 H4C3 NAAA PSMG3 PADI2 GAR1 GADD45A NFIC HMGN1 CRIP1 H1-4 MCTS2 VASN TMEM176B SLC29A3 S100A4 WASF2 HVCN1 GNGT2 TIGD2 LY6S ANKRD28 CPT1A THOP1 CHCHD10 H4C2 IL2RG SLC4A1 SELENOP KIF1C HMGA1 CCR2 INKA1 H1-1 JCHAIN CD24 CLEC10A NSUN5 TNFSF13 KLF11 H2BC3 HFE C1QTNF12 EBI3 NOTCH2 WDR12 TMEM119 FAM234A TREM2 SLC6A6 TLR9 CD74 RRS1 BOLA1 CD300LD PTMS NDRG1 TMEM86A MARVELD1 MAPK13 GNL3 H2BC11 H3C3 HGH1 LARS2 PLXNB2 H3C8 DUSP6 FEM1C CD177 PTGIR GALK1 PACS2 NLGN2 BLCAP HMBS ANKRD52 CLEC11A AHNAK H2BC9 LGALS3BP H4C4 ABHD15 CDC34 GNS SLC25A37 BMF TFRC NME4 MGST1 H1-3 HOXA7 NR1I4 TEP1 MYADML2 YDJC ACY1 NT5DC2 FOXRED2 SLC25A28 CD79B ITGB7 CD244 PLEC HES6 TNFSF12 PLSCR3 PPAN CD69 ID1 DHRS11 IL10RA BHLHE40 TMEM176A INF2 MS4A3 CYTIP KLHL5 H1-5 IDS TIMCC ANGPTL4 SLC11A1 CACYBP JUN HPSE NIBAN2 SCPEP1 PDXP CLDN15 EME1 GPX3 PSAP H4C9 LIPT2 PMM1 NDST1 CD93 SNRPG SRM CD300A TRA2A PTPRCAP FGL2 CFP GPR171 CAPN2

Column: 41598_2019_53610_MOESM2_ESM.xlsx-RNASeq_gene_lists-Unnamed_8
Caption: Supplementary tables 3,4,5
Genes (206): RETSAT PPP1R3D CCR2 H2BC14 C1QBP H2BC3 NABP1 GGH ALDOC H4C3 H1-4 NDRG1 SLC19A1 TSPOAP1 CSTF2T TAP2 QSOX1 ENO1 DKC1 TMEM176A MED25 BACE1 H2BC9 THBS1 GCSH H1-3 MYC TUSC1 STX2 CD74 INSL6 S100A4 SOCS1 CERCAM TSSK6 SLC25A37 PTMS ZMPSTE24 KLF11 PSAP MARCKS TST VASN EIF4EBP2 GALK1 NOB1 RTL6 APEX1 DNAJC10 GNGT2 NUPR1 PRAF2 JUND IFITM3 SAMSN1 MS4A3 LGALS3 HOXA9 BEX3 DDX21 AHNAK H4C9 CLEC10A CD7 NT5DC2 GPNMB GBP7 H2BC12 PIK3IP1 HFE METTL1 RNF126 BOP1 JOSD2 MOSPD3 PTP4A3 INKA1 NLGN2 SLC4A1 IFITM1 TMEM106A TNFSF13 ICAM2 HES6 ATP6V0C NKG7 ADSL NINJ1 PDK1 IL3RA PIGT NOMO1 CD69 ADGRG1 TREM2 MCTS2 PLAU CCL3 F7 NR1I4 TTLL12 ABHD14A HMBS LY6S THY1 JCHAIN RANBP6 KLHL5 TM7SF3 CYTIP TMEM119 PWP1 PLSCR3 RUVBL2 NOLC1 SELENOP CRLF2 PTGIR LGALS3BP GRHPR ANGPTL4 PRSS16 P2RY1 HPGD NCOA4 LPAR6 CLEC4D IL2RG HMGA1 S100A6 SHMT2 ADI1 PCYOX1L ARL4C CTSC S100A10 XPC H2BC11 ERO1A HYAL2 PPAN CD81 H4C2 PRMT5 TGFBI FGL2 NME4 PLIN3 ECD LIPT2 TNFSF12 CCL5 FECH PGLS PNPO SCD5 PABPC4 THOP1 MX1 TMSB10 OAF ST3GAL5 FPGS FCGR2B H1-1 SLPI RIPOR1 SF3B4 MIF TMEM176B H3C3 HOXB4 GUSB KLHDC2 GAPT GLUL RRS1 SMIM5 H4C4 PDCD4 RAB29 HSP90AA1 DHRS11 SRM CD33 H3C8 CAPN2 FASN IMPDH2 H1-2 CAD TIMCC CPOX CRIP1 GAA NAAA PMAIP1 AIF1 DNAAF2 ODC1 SH2D5 SCLY DDX19A NLE1 MFSD12 ACY1
